Paper: PMC5941663
Source: Rummagene, which extracts columns of genes from supplementary tables. Genes are given as human symbols even where the study used another organism, and not in the table's order.

Column: 12864_2018_4664_MOESM8_ESM.xlsx-Sheet0-Table_S7_Results_of_Ingenuity_Pathway_Analysis_Causal_Networks_as_run_on_the_PVT_list
Caption: The 2**8**  Table S7. Results of Ingenuity Pathway Analysis® Causal Networks as run on the PVT list. (XLSX 20 kb)
Genes (89): LBP, COL4A1, PDK4, HDAC4, PPP1R14B, PTPRC, EDNRB, AKAP12, TEC, TYR, HINT1, TACSTD2, DNM1, ID2, CGA, P4HTM, BHLHA15, TCF20, PI4K2A, WLS, PINK1, PARP14, CXCL2, CDKN2C, CCND2, FKBP8, SEPTIN9, UBE4B, MB, UBA1, NR2F1, IRAK3, CDC14B, EGLN2, PPBP, NPAS1, CSNK2A1, RRM2, PTGES3, TRIB2, PROK2, SEMA3F, CREB3L4, HLF, LAMP2, DTX1, INS, STIP1, ZNF197, PPARA, CTSG, LAMA4, DUT, TEAD4, ADAM17, TTK, PMP22, TGM2, STAP2, HRH2, PDK1, EAF2, CDK10, EGLN3, MYO9B, ACOX1, ID3, FOXO4, IL13, CCKBR, HIF3A, TOP1, SIAH2, CITED4, CHCHD4, JAG2, OLR1, HK1, IL13RA2, NPC1, MMP12, HEXIM1, ZFP36, HSPA8, CXCL10, OSM, F3, TNF, CXCL8

Column: 12864_2018_4664_MOESM8_ESM.xlsx-Sheet0-Unnamed_3
Caption: The 2**8**  Table S7. Results of Ingenuity Pathway Analysis® Causal Networks as run on the PVT list. (XLSX 20 kb)
Genes (64): EDNRB, CDK10, FKBP8, TOP1, IRAK3, SEPTIN9, EGLN3, PDK4, PDK1, EGLN2, PTGES3, HSPA8, CHCHD4, DNM1, TEAD4, P4HTM, HINT1, CITED4, LAMP2, ZNF197, OSM, CXCL2, TYR, PI4K2A, ZFP36, CREB3L4, PINK1, PPP1R14B, SIAH2, TGM2, MMP12, PPARA, WLS, RRM2, LBP, JAG2, PTPRC, CDKN2C, HEXIM1, COL4A1, PROK2, CGA, INS, BHLHA15, CXCL8, STAP2, AKAP12, ID3, HLF, PPBP, ADAM17, OLR1, LAMA4, HRH2, HIF3A, PMP22, CXCL10, EAF2, IL13, CCKBR, MB, SEMA3F, TNF, ID2

Column: 12864_2018_4664_MOESM7_ESM.xlsx-Sheet0-Table_S6_Results_of_Ingenuity_Pathway_Analysis_Causal_Networks_as_run_on_the_Treatment_list
Caption: Network B. This network was significantly enriched for both the Treatment analysis (P = 8.**7**)  Table S6. Results of Ingenuity Pathway Analysis® Causal Networks as run on the Treatment list. (XLSX 33 kb)
Genes (180): XRCC6, APOA1, NR1D2, NR1H2, CXCL10, LTA, NOD2, RIPK2, PHF1, HOXC6, KCNA3, CTHRC1, LPAR5, FSCN1, UTS2R, PTPRC, MASP2, MB, C3, DUT, HIF3A, ADGRE5, STK26, FKBP4, MSH2, RIC8A, BCAS2, SDC4, SEMA3F, SMARCA4, CITED4, APP, TYR, ACOX1, CHD7, SEPTIN9, HNRNPA1, UBQLN1, REN, PAX5, FABP1, EAF2, TEAD4, SCGB1A1, SOCS6, NR2F1, HBEGF, HR, SERPINE2, CTSC, TFF3, ITM2B, RUNX3, AMH, PPP1R14B, FHL5, RGS1, SERPINA1, KLF4, PPME1, PPM1L, FKBP8, CDC14A, RRM2, ZNF197, CFB, DUSP1, LAMTOR3, P2RX4, PAK1IP1, IRF6, EGLN3, AKAP12, PPP2R5A, LTB, SPINK5, CBFA2T3, EGR3, KCNK2, F2RL1, TNIK, PDE2A, XDH, SERPINB6, FABP3, CDK2AP1, ALDH1A1, STK39, PRCP, GRIN2A, GNA11, ITGA1, MMP1, IRF4, MAP2, CXXC4, PTGER4, NLK, LMAN1, CFH, RTN1, STK17A, RHO, APOE, DYRK2, ATF7, HAS3, TAB1, ATG16L1, SLC16A3, VTN, ECSIT, EGLN1, BPIFA1, C3AR1, SREBF1, CXCL8, CR1, TNF, GALR1, CD99, SPAG9, CNR2, TFAP2A, CCN6, SERPINB1, KRT3, EPS15, A2ML1, ANXA1, TP53, FABP4, PLCL1, NR2F2, LOXL2, PIN1, ATF2, TGM2, F2, LAMP1, ACTB, MSI1, NCF2, P4HTM, PDE10A, IL32, TAB2, PGR, UNC5A, IL17A, PPARG, WNT7A, LIPA, JDP2, FOXL2, TGFB2, PI4K2A, ADGRB1, TIMP1, PPARA, CA3, TAB3, RSPO3, FST, KLF3, FZR1, LTB4R, ABCB1, SIRT3, ETV4, LAMA4, CTSG, TFPI2, MSX2, RAC1, TXN, IGFBP7, IL1R1, MMP12, ZDHHC8

Column: 12864_2018_4664_MOESM4_ESM.xlsx-C_plus_TSD_-_Moller-Levet_2013-Gene_Symbol_Identifier
Caption: (FDR) =3.56E-03 and log2 fold change of − 0.57), as well as Defensin, Alpha **4**  Table S3. Comparison of Treatment and PVT lists, based on the first gene symbol listed for each Transcript Cluster, with datasets from literature. Worksheet tab “Summary” presents the numbers of genes found in common between the Treatment and PVT lists with published datasets. Subsequent worksheet tabs provide detailed comparisons for individual published datasets. Identification of a match required finding the exact same gene symbol in published datasets as the first listed gene symbol in the Treatment and PVT list. Thus, overlap may be underestimated if different annotations were given to the same gene. (XLSX 96 kb)
Genes (80): TOR1AIP2, H4C11, PANK4, CIT, LSG1, ERC1, LAX1, USP46, PURB, FTSJ3, FGFR1OP2, TPM4, SNTB1, ABCA1, NTSR1, NMNAT1, MED9, NCOR1, PHF2, ING5, CD59, TPRG1L, NRG1, USP10, MEAF6, PRP4K, CCDC88C, MORF4L2, CRCP, PTPN7, STXBP4, KATNBL1, TSLIG3A, PTEN, GOLGA3, PROKR2, VCPKMT, PIK3R3, KRTAP4-2, TRIM4, TRIM34, FXYD6, ERCC4, UBE2V1, ZFX, ILRUN, H3C12, SPR, AP3M2, CELF6, PRRC2C, PARM1, MLLT6, HECTD3, MCFD2, NOL8, CCSAP, GOLGA8F, GIGYF2, PPP1R13B, FTMT, GOLGA8A, LIG3, ACSL4, NEK1, EXOC5, GPATCH1, PTBP1, KLHL11, GARRE1, SEC61A1, CEP85L, H4C12, NCAPD2, SMARCE1, SPATA13, MAPDA, HACD2, ZBED1, KIAA0319L

Column: 12864_2018_4664_MOESM4_ESM.xlsx-Phase_Diff_-_Arnardottir_2014-Gene_Symbol
Genes (44): DNAJC6, PI3, UBE2A, TUBB2A, CHLSN, ZFAND5, LGALS3, TPST2, C9orf78, PSMF1, SLC25A37, ADRB2, FOSB, TMOD1, EMP1, SLC22A4, SLPI, ALAS1, METTL9, IQCN, C9orf40, ITLN1, CD36, CD59, CD177, RAPH1, ALPL, H4C3, H3-3B, RIOK3, TMT1A, CAMP, NRG1, JADE1, OLIG1, WAC, ANXA3, DOCK3, TPPP3, EML4, BPGM, VCF1, UBE2J1, S1PR3

Column: 12864_2018_4664_MOESM4_ESM.xlsx-TSD_comparisons-Pellegrino_2012-Gene_Symbol_Identifier
Genes (74): CENPK, FEZ1, COMMD6, PTGDR, F2R, C12orf75, KLRD1, SLC26A2, TPR, PPIG, ZC3H15, DYRK2, PRSS23, RPS11, KRIT1, SS18, GZMB, SMC3, HDDC2, ALAS2, VPS13A, KLRK1, ZNF22, AKR1C3, CHURC1, KLRF1, DUSP2, HSP90AA1, CLIC3, ZNF91, KTN1, RPS7, GZMA, KLRB1, HOPX, RPL37, PHLDB2, CYCS, RIF1, LNPEP, CEP57, KLRC3, EXOSC3, RBBP4, KRCC1, CD160, SRRM2, TAF15, PSMA4, TGS1, ACTR6, FGFBP2, ZBTB1, POLR2K, RAB29, MORF4L2, SYTL2, NUCB2, ARGLU1, PBDC1, RBM25, DENND1B, NASP, CLEC2B, CD69, USP1, CKS2, ATRX, PFDN4, CRYZ, HAT1, ANP32E, DNAJC1, ZNF600

Column: 12864_2018_4664_MOESM4_ESM.xlsx-Rhythmic_Moller-Levet_2013-Gene_Symbol_Identifier
Genes (1409): SEC62, IL1B, BCL6, CD5, ZNF516, DSC1, NMNAT1, F12, HAPLN3, HELQ, MAGEA8, KIF11, AOC3, PER1, FOLR3, CD83, GAB1, ANKRD13D, CRISPLD2, LPAR2, ZNF485, TSPAN4, MLLT3, NAIP, TMTC1, SALL2, FBXL16, IL1R1, LARP4, WDFY3, RIF1, LTBR, CST7, PYGM, PLEK, C11orf58, VCF2, DVL3, TSPAN2, NUP98, PPIG, ZNF658, PTMA, MX2, RP9, PEX7, SLC6A12, RERE, SLC2A3, RNF157, TRIB1, DOCK4, FOXK1, CDK6, COX11, NECAB2, SPEG, PPP1R12B, FITM2, XPR1, FKBP8, ADGRG3, SLC25A36, CRACDL, ST6GAL1, CMTM8, PPP1R15A, GATM, OSM, GABPB2, GNMT, NDUFAF2, PHLDB3, MAP3K3, TAMM41, FOSL2, OSBPL2, AQP3, CHIC2, GOLGA6L9, NRCAM, SLC45A4, FAM153A, SIRT2, THEM4, EXOSC9, CEACAM4, LRP6, CHSY1, EPM2AIP1, CSNK1E, DDHD2, PPM1K, ALKBH2, SEPTIN6, RUNX2, PPIL4, MSH3, TUT4, PACSIN2, SDK2, ASL, HLX, GPX7, OFD1, ZNF26, DBN1, HPRT1, ZCCHC7, CRAT, GPATCH4, CSAD, MED25, SLC12A6, TIMP2, MTMR3, P2RY13, CAND2, WDR3, N4BP2, TMEM121, SIGLEC9, TRANK1, MAP9, NUCB2, FAM53C, ZCCHC14, ADM, CD28, CENPC, ZFAND3, TMEM177, MBOAT7, DHRS13, TBC1D3B, TSPAN18, PHOSPHO1, CEP95, AGBL2, IFNLR1, MEAF6, TINCR, MDM2, TLE4, PLPP6, KPNA5, NPAS2, PPP2R5A, CDR2, SHPRH, PAQR8, CARD8, TCEA3, MTIF2, GTF2IRD2, FPR2, CDC42SE1, PISD, YTHDC2, MYBPH, ACVR1C, DAAM2, TMEM204, ST6GALNAC2, H2AC19, POLR1F, DMTN, TNFSF4, PPT1, PADI4, ZNF644, PSD4, GALNT14, PRKAR1A, UBXN2B, GABARAPL1, RGS14, CFLAR, CCDC17, JUNB, TMEM41B, SH2B2, IL1RAP, APAF1, MTR, TUBA4A, FCGR2A, ARV1, DHODH, MAL, STXBP5, IDS, CASK, TARBP1, PRRG4, MTARC1, MAP3K7CL, PAIP2B, ARHGEF4, TPST1, TESPA1, PDPK1, TMA16, AGK, IRAK3, HBP1, IGF2R, APOL2, RGPD5, PMS2, DNAAF10, H2AC7, ROPN1L, ATP5ME, BCKDHB, ELP2, SNRPF, MORC2, RPL3, SDAD1, EPOR, BACH2, CDH23, THSD1, DMRTC1, UBL7, PLPP5, TRIM62, LRRCC1, PCYOX1L, HSPA9, FLT3LG, PLAUR, LRP10, ABCD1, LDHB, P2RX1, S100A11, KANK1, SECTM1, IKBIP, DGAT2, PCED1B, LAT2, RIMKLB, VMP1, CHST15, HEMK2, RFLNB, SPOCD1, MPHOSPH10, HNRNPA1L2, RUBCNL, ANAPC1, ATP10A, SMARCE1, RIOX2, LCN2, PFKFB4, NR2C1, ESYT2, GRB10, ELL, MBOAT2, LRFN3, PASK, ADTRP, IL1RN, ROBO3, CCDC88B, SLC49A3, H1-3, NMT2, NT5E, RHCG, CORO1C, APOBEC3B, CDK11B, LIN7A, RFX2, KLHL34, NOL8, EMP1, GCSH, LRPPRC, ADPRM, PRR4, DDR1, NOP58, DHX34, INKA2, CFAP97, UPP1, HCAR3, SPAG9, HMGB1, PHC2, SMN1, CNTNAP2, TNFSF10, TDRD12, TUBB6, FES, WRN, HELLS, CYRIA, ORM2, H2BC14, SFXN2, SSB, AXIN2, NR1D2, EXOC2, IRF1, TECPR2, GNS, HLA-DOA, C3orf18, RADX, FBXO4, FFAR2, KIAA0319L, ELAPOR2, MYC, CCDC91, TNFRSF9, KIR2DS1, KCNJ15, GPALPP1, CNTNAP3, RNF19B, MUC20, ZNF777, TNNT3, CLEC2D, NTNG2, CA5B, MGAM, APCDD1, KRT32, PSTPIP2, ITK, RUFY2, URI1, GNAI2, CR1, KDSR, OPLAH, AGTRAP, RASGRP3, VMO1, MIEF1, RHOH, VNN1, ABLIM1, GIMAP7, KRR1, FANCF, FAM8A1, GPER1, ZFTRAF1, CBS, TRABD2A, TSC22D3, SLC37A3, COTL1, ABCA7, HLCS, MAST3, RSAD2, TMEM245, TNFRSF10C, PYGL, ERMN, IGIP, CD200, EIF4E3, ZFYVE16, DENND5B, RNF213, ZER1, TMEM263, PJA1, KIR2DS2, BASP1, PMEPA1, CATSPER2, PELI2, NSUN7, SLC22A23, POLR1E, PRKCA, RABL3, ITPKB, GFOD1, HP, DEMA1, ADGRE3, PATJ, PACSIN1, ITCH, CHRNA10, KIAA0586, HAAO, ZFP62, MKNK1, CYP27A1, MAK, AK3, TSC22D4, METTL1, IFT38, TMEM25, SYTL3, DOCK10, CRTC3, XPA, KLHL29, SPAG8, ARL11, SLC20A2, NUCB1, L3MBTL3, ERGIC1, GPRC5B, CCR6, FANCM, ZNHIT6, ANAPC4, RSPH14, GTF2I, CYP2J2, MAGEF1, EML4, GATA2, DLEC1, FLT3, ABHD3, SLC15A3, SP1, SYNCRIP, B3GNT8, PILRA, ZNF552, TRAF5, HHAT, ARSA, TMEM88, CEP126, G6PD, LMLN, SLC8A1, EGLN1, RAB43, SYNJ1, BCL11A, EID1, WAS, ZCCHC17, CYCS, ARHGAP27, ZNF438, ZBTB34, GPA33, SOD2, HOOK1, ITPK1, FASTKD2, ZNF345, TTC39C, UBR2, SPRYD4, ECE1, UBE2C, RALBP1, MMP25, NSMCE3, LANCL1, FAM120C, ZNF577, TTC3, OCRL, CYBRD1, SNX29, CTRL, C1RL, CSRNP1, ZNF563, IFIT3, LATS2, ITGA6, HYCC2, DHRS9, SIMC1, NCF4, SH3BP2, STX3, RAMP1, ZNF165, HPCAL4, NDUFAF5, CHST11, CLYBL, RRN3, PHF14, GNG2, MYLIP, CTCFL, SGPL1, METTL3, GK, ASPRV1, TREML2, SNN, DRC12, RTKN2, CTSS, RAB5C, ZCCHC4, PHOSPHO2, CD96, RAB27A, RHOB, ZNF789, APOL1, PTPRK, NCF1, ARMH1, ERMARD, MAN1C1, PPIL1, URB1, CD46, ADISSP, SLC25A37, IQCK, ABHD5, JADE2, CCNJL, TRIB2, CD177, ATP9B, ATP8B2, NEDD9, SDCCAG8, ZNF502, ANXA8L1, NUCKS1, PLD6, AQP9, TOP1MT, PDCL3, ZNF395, GZMB, HTATSF1, RAB5B, RPS5, ADAP1, ASNS, HPS4, ZFYVE9, USP14, SAYSD1, CD8B, SOCS3, ZC3H6, GSTM4, STAP1, CDR2L, EPHX2, RHOBTB1, CMTM2, GCSAM, RHOG, LMO7, FAR2, MRS2, TCERG1, NT5DC1, SLC12A9, RNF24, C5AR1, ANKRD36, OCIAD2, HPSE, PARL, VSIR, PCNX1, MADCAM1, TRIM2, METTL21A, PTP4A3, CSF3R, MRPS27, BSG, CASP8, TRA2B, PARP11, BTNL8, SLC22A15, OXNAD1, SLC35E1, APPL1, S100PBP, SNURF, DCAF4, CHCHD7, REPS1, PDLIM7, ZNF551, IMPDH1, ABHD4, MFSD8, SIK3, KDF1, ATOSB, CREB5, CHMP1A, IRAG1, GNA11, NDEL1, NFE2L3, CD38, KIF1B, SH2D1B, CTSF, WNT10A, MRTO4, NDUFAF8, DDX42, LPCAT2, TMEM120A, MYO7B, ALG13, RAC3, CXCL2, MYO1F, FBLN5, ZFYVE1, PHF10, LYRM9, TGFB1, EPS15L1, H3C10, KIR2DL2, KLHL42, FGFBP3, CLEC4C, EBF1, VEZT, MAPDA, NAA16, SOX15, TMEM121B, CTBS, CMTM5, HSF2, ZNF540, MED28, SLC7A1, TTC21A, ANKS6, GOLGA8A, FHIT, B4GALT5, VTA1, ZNF764, RCL1, NOSIP, PABPC1L, MORC4, MSRB1, GRPEL1, MRRF, H2BC26, YLPM1, CA4, EHMT2, SLC38A1, RGMB, FLOT1, LYRM7, MXRA8, LUC7L3, PGLYRP1, TMEM127, CDK16, ALOX5AP, PPP4R1, PCYOX1, NT5C2, WIPF2, NR1D1, ALPL, ARMC1, RASGRP1, KIR2DL5A, LIMK2, ST3GAL4, FAAH2, WDR75, MAP1LC3A, MAGEH1, ACYP1, RRP15, CCL23, GON4L, BRWD1, DNAAF11, NAMPT, ATR, DYRK2, TNFSF14, TMEM209, PLSCR1, DRC11, EXOSC2, PDK3, APH1B, GGTLC2, OSGEPL1, SBNO2, FKBP1A, TEX10, CTBP2, C1QB, SCRN2, YTHDC1, PLCB2, PLPPR2, OSBPL10, CEACAM3, BCL7A, RGL3, ACSL1, PGS1, HNRNPDL, SLC5A12, IQCB1, BBS2, CCDC88A, OTX1, ZNF302, ARAP3, SYNJ2BP, ZNF195, DENND4A, PRAG1, NLRP12, LRRC56, TAMALIN, AP1G1, NINJ1, LRRC8C, MXD3, ECRG4, KIR2DS4, BEND7, ZNF573, PDK1, ZNF146, ZNF256, ZMAT1, IDH1, PNPT1, FOXJ1, PAICS, RETREG1, KLF12, SUSD3, MYL9, CRTAM, ATP1B1, TAGLN2, AMIGO2, MKNK2, ANKRD36B, EVA1B, QPCT, PEBP1, MCL1, ISM1, NQO2, CCR7, HKDC1, SEPTIN5, TCTN3, NOL4L, IGLL1, MAN1A1, NUDCD1, CANT1, TLE3, ANK3, SMAP2, FRAT1, BMAL1, RIC3, LGALS9C, DIP2B, ZDHHC18, RAB3D, MAK16, ADAMTSL4, OASL, SH3BP1, IFIT2, LPCAT1, BCL11B, CABYR, ENTPD1, TMC4, PLIN5, PRR13, FNDC3B, SESN2, SEMA4D, QKI, INPP4A, HSPA1A, SH3TC2, RPS6KA1, MTHFR, CCNG2, THBD, MSL1, CA6, FGF7, ORC3, CLEC4E, CPNE2, ADCY4, LHFPL2, H2BC21, POLG2, RMND5A, STARD10, SP2, RAB11FIP1, DTX2, TLE2, TSHB, HSPA6, RPL14, IL1R2, SEC63, FUT7, PFKFB3, TMEM254, MIXL1, BEND5, MOB3A, SLC18B1, RTN2, EEIG1, SARNP, BIN3, FOXO1, STXBP2, SH3PXD2A, NADK, LYNX1, GAS7, LGALS9, MOSPD2, MED23, MAP1LC3B, OSGIN2, ASB13, IRS2, EEF2KMT, LILRA3, BEX2, HSD17B8, IL23A, IRF7, HABP4, MZT2B, NAE1, DGCR8, CDA, TCL1A, MID2, ABCG1, LRRN3, NFKB2, ADAM33, TP53I11, PTPRJ, CXCR5, EXOSC7, KLHL3, AGO4, ERO1A, CPD, PLEKHG3, HSPA14, ACOX1, RIC1, PDE6B, CEP41, SPON1, UBASH3A, IPMK, CD3E, APMAP, TXK, TSEN2, RABL2A, H2BC5, SEMA3B, NELL2, DZIP3, CENPH, CALCOCO2, SELENOI, P2RY12, ECHDC3, CSF2RB, TRAFD1, FBXO21, YIPF3, CXCR2, TCN2, TLR4, FURIN, ATIC, ULK1, TRAT1, KCNMB4, SCML4, REPS2, PITPNA, TOMM7, FAM3D, CACNB4, FCGR3B, CNPY3, SIRPB2, SCML1, ANGEL2, CUL4A, IP6K1, ABCD2, KLHDC8B, NSG1, FBXL13, PRKAG2, RPS23, IRF2, PHGDH, MIA, EIF4B, MRPL35, MCEMP1, EBAG9, CCDC85C, CHST7, SIPA1L2, RSRP1, ZCCHC2, TCF7, TMEM45B, TSPYL5, ADAM17, INHBB, GPRASP1, ZNF787, SLC31A2, XKR6, SEPHS1, EIF3M, MACROD2, SH3YL1, HCK, MANSC1, RTN3, MTHFS, PPM1F, JDP2, PCM1, C14orf132, NSA2, CFAP92, CD248, PIGX, LSMEM1, NPM1, GHRL, WLS, TIAM2, SIN3B, LILRA5, C1QA, USP4, ANKRD26, BDP1, TMEM164, NET1, RBIS, OAZ2, ELAVL1, RTN4IP1, BAG3, CHD6, BPI, EID2, DENND11, DNAJC10, KCNE1, KCNE5, CSF2RA, MCTP2, PCDHGB1, LITAF, ZFP14, HNRNPA3, PYCR3, DNM1L, H2BC15, MPIG6B, KCNG1, ZNF135, CDIPT, TC2N, RBM43, TFE3, CAMKK2, RPL22, AKAP1, TSHZ2, C3orf62, KDM4C, SBDS, LILRA1, LTB4R, TPCN2, SLC2A14, PPP1R3B, AOAH, NAA35, NRBF2, LILRB4, BMX, TTLL4, TMEM140, HACL1, PROSER1, RBM45, IDI2, RALB, MME, LARGE1, RAB11FIP2, SLC43A2, CEACAM1, CD300C, ZSCAN18, RAB20, UBA5, AMIGO1, FCGBP, DYSF, PLAG1, RAB24, PLEKHB1, UBE2B, RBM19, TIGD3, ARSB, RAPGEF6, KIF3C, FAM120A, ZDHHC3, ICE2, LRIG1, SNX11, BMS1, ZNF557, USP36, ACADSB, MTERF4, SULT1B1, ZNF287, PLPP1, NDUFS5, GADD45B, SOFU1, PER3, EXTL3, ESF1, KIR2DL4, MAP7, NR3C2, METTL8, METTL5, ATP6V0B, SHISA5, KIF16B, BCL2A1, PNPLA6, ZNF671, KPNA1, IL13RA1, MPZL1, TSPAN3, PAK1, MRPS18C, PPA2, DDX24, TRA, RPS25, CDC42EP2, PLAGL1, FAM241B, CD300LF, DTX3L, RBM17, IDNK, EPRS1, CRIP2, CYP2D6, DNAJC19, TOM1, CEP68, GPR141, ARID3A, LRRC37A2, SEH1L, CLEC18B, COA8, RALA, CEP19, ST6GALNAC1, CD93, UTP25, RCN3, BPIFA1, BZW2, TFF2, ZC4H2, C12orf42, LILRA4, DTD2, SLC6A6, NYNRIN, BRIX1, PIK3IP1, LEF1, PLD4, AP3M2, RNASE6, ARHGAP9, HTR1B, PHF21A, PREPL, TMEM8B, H3C7, HNRNPA1, PER2, GPN1, CHPF2, C1orf54, RPA3, ABTB1, MAGOH, TREM1, PPP1R2, ZDBF2, STMN3, TSR1, TOR1A, PRF1, CYSTM1, MSRB2, COL19A1, ZNF766, PLEKHG4, ZBTB7B, MTRFR, CD22, TP53INP2, RGCC, CMSS1, ANGPT1, SLC22A4, SERPING1, TRIM25, TYK2, CAMK2N1, FAM53B, CAMK4, DDIT4, CUEDC1, MINDY1, RELT, RNF166, SIGLEC5, TMEM116, SNRPA1, RBM4, ARHGAP26, HNRNPU, SIRT6, LRG1, FOS, VSIG4, GIMAP5, SLC19A1, CPPED1, FGR, RNF123, TRMT13, SLC11A1, VPS37B, ARMCX2, ITGAX, LILRB5, PRPS2, RMP64, BATF2, POU2AF1, TTC12, ANKRD18A, FBXO28, MAPKAPK2, PROK2, CDCA7L, NAPA, ECHDC2, ZNF629, PRXL2A, SIRT3, IL6ST, LAMP2, EIF3E, ZNF682, CYP4F2, DUSP12, H1-10, KREMEN1, MOB3C, TOMM20, AVIL, HAL, RALGAPA1, SRPK2, KCNE3, CD3G, MYBBP1A, ICOS, GRAP, FSTL1, DNAJC16, PICALM, HK3, OPRL1, CYP4V2, RORA, IBTK, RALGAPA2, CXorf65, PTGS2, SMARCB1, LILRB3, ABHD2, NSFL1C, ARRDC1, PLOD1, LGALSL, KIR3DL2, SETBP1, FAM162A, DUSP1, KIF3A, FCGR2B, SIRPD, KCNJ2, ZNF101, GGA2, TMCC3, NFAM1, ARRB1, FKBP5, FABP5, NBEA, HEPACAM2, PADI2, MRTFB, ABCA1, SLA, SLC66A2, ABLIM2, UPB1, BAIAP3, DROSHA, SHKBP1, DGAT1, GPR32, CTSD, KRT23, CACNA1I, MIDN, DHRSX, GLT1D1, SUN1, ANKAR, AGPAT5, ATG2A, ARHGEF35, RABGAP1L, RRS1, LMTK1, EXOSC8, TLR5, FLCN, RXRA, WWP1, CCDC191, ATF7IP2, NUP54, RFFL, RNFT2, LCMT2, KLHL20, CBL, CPNE7, NUP35, PCDH9, IARS1, ARID5B, KICS2, RARS1, BCL3, TUT7, BANK1, CSTF3, C4BPA, ITGA5, TNFRSF1A, SRSF10, TMEM237, DAPK2, ACSL6, PSMD8, ZBTB14, ASAH1, PSMA3, DOCK5, GOLGA4, ORM1, LRRC4, TCEAL3, UBN1, UBTD1, MDC1, STAT3, DACT1, MYBPC3, CDS2, BRCC3, LILRA2, DENND2A, FBXL20, SHROOM1, TMEM40, MAGED1, PSAT1, CR2, ZNF239, NDRG2, SWAP70, CSNK1D, TNFAIP6, BCL2, RCAN3, RYBP, PPP2R5B, TLR6, WNT10B, ARG1, ZNF14, KCNH8, ASCC3, MARCHF7, CIB3, RARA, TFEB, STX11, NPTXR, BIRC3, GAB2, UPF3B, DOK4, AK5, TULP4, SHMT1, PLXDC1, ZNF251, OSTM1, TCEAL4, LMNB1, NUP107, DIS3L2, AASDH, MTA3, MDFIC, FCRLA, AGMAT

Column: 12864_2018_Article_4664.nxml--Top_Hub_Gene_Symbol
Caption: the association of modules with PVT. At a Bonferroni-corrected Type I error threshold of 0.0**1**  Summary of Weighted Gene Co-expression Network Analysis modulesKIR2DS4MS4A1MYCBP2LOC101929910RASGRP1KTN1RPL39P5RPL29P11RNU2–1IGKC–AP2A1CLURSAD2LOC101060376NBPF19SPDYE9PIQGAP1TNFRSF1ACCPG1LOC101928706
Genes (13): KTN1, IQGAP1, MS4A1, CCPG1, NBPF19, SPDYE9, CLU, AP2A1, MYCBP2, RSAD2, TNFRSF1A, RASGRP1, KIR2DS4

Column: 12864_2018_4664_MOESM5_ESM.xlsx-PVTgood_GeneList-Unnamed_2
Caption: Thirty-four Transcript Clusters, representing 28 annotated genes (Additional file **5**)  Table S4. List of Psychomotor Vigilance Test (PVT) effect Transcript Clusters with P-value and FDR for the PVT effect, Mfuzz PVT group, and annotations from the NetAffx™ batch annotation tool. Notes on gene family, comments, and mRNA assignment are from review of Affymetrix annotation package (HuGene-1_0-st-v1.na35.hg19.probeset.csv) for Transcript Cluster IDs without gene level (e.g., title) annotation or with mixed hybridization targets. Mixed hybridization targets suggest the potential for the Transcript Cluster to be associated with more than one gene. Three slashes designate multiple annotations associated with the same Transcript Cluster. Genes also found in the Treatment list are noted. Column human blood designates whether or not the gene was found in an IPA® biomarker screen for genes detectable in human blood. (XLSX 24 kb)
Genes (15): LITAF, ETS2, LCP1, EFHD2, ARRDC3, GRB2, ODF2L, IPMK, KCNJ15, CXCR2, AQP9, LPCAT2, MSL1, CXCR1, WWC3
